Paper: PMC7131892 (part 195 of 222)
Gene lists read by software from the paper's tables and supplementary files (Rummagene). Names were converted to human gene symbols, whatever the organism studied; row order is not kept.

Column: NIHMS1554664-supplement-Sup_DataSet_6.xlsx-Go_Neuron_MDD-Unnamed_14
Genes (205): AACS, ABHD5, ACACB, ACTB, ADCY2, ADRB1, AHI1, AHR, AKAP8L, AMN, ANO5, APC2, APLNR, APPBP2, ARHGAP44, ARID4A, ASAH1, ASS1, B4GALT4, BASP1, BBS2, BCAR1, BRD8, BUD31, C12orf57, CACNA2D2, CASR, CBX8, CD3G, CD40, CD44, CD79A, CDH3, CHAMP1, CHMP4B, CHP2, CIRBP, CLCN6, CLEC16A, CNTF, COL11A1, CORO1A, COX6A1, CPS1, CSF2, CTDP1, CUL1, CX3CL1, DENND4A, DLG1, DMGDH, DNAH7, DNAH8, DNAH9, DNAJC2, DNM1L, DRD2, DUSP12, E2F1, EDEM2, EHD3, EIF2B3, EP300, EPHB2, ERBB4, ESPN, ESR1, ETFBKMT, FADD, FANCE, FAP, FCGR2B, FHIT, FYN, GABRA1, GATB, GBF1, GCG, GDAP1L1, GOPC, GRIN2D, GRM5, GSK3B, GUCY1A1, H6PD, HAND1, HBS1L, HCK, HDAC4, HDAC5, HGF, HIP1R, HIPK1, HIPK2, HOXB5, HPN, HPS4, HSPA5, IFT88, IGF2BP3, ILK, IPO5, ITCH, KANSL3, KAT2B, KCNB1, KIF2A, KITLG, L3MBTL2, LATS1, LIN28A, LRP8, MARK2, ME1, METTL1, MIPEP, MMACHC, MMP9, MRE11, MRI1, MSX2, MTMR9, NAT10, NEK7, NEUROG1, NFKBIA, NLGN1, NOS2, NR1H3, NR1H4, NR4A3, NRXN1, NRXN3, OPRK1, OPRM1, OSBPL8, P2RX4, PAFAH1B1, PAPPA2, PARK7, PAX6, PCIF1, PDE4B, PIK3CA, PIKFYVE, PKD1, PKP2, POLD3, PPARG, PPARGC1A, PPL, PPP1R9B, PRDM6, PRKAA1, PRKACA, PSMA2, PSMA4, PSMC2, PSME4, PUM2, RAB11A, RHAG, RHBDF1, RHOA, RIGI, RIMS1, RNF125, RNF4, RPL11, SCN1B, SCN4A, SFRP1, SFSWAP, SLC12A2, SLC25A42, SLC26A1, SMC3, SMC4, SNX10, SPTBN5, SSBP1, STAR, STRN, SYNE1, SYNE2, TARBP1, TAS2R40, TAS2R8, TFDP2, THRA, THRAP3, TNFAIP3, TOMM40L, TRIM28, TRMT5, TRPV4, UBA3, UGGT2, UQCRC2, USF2, VPS35, WBP11, WNT5A, ZC3H11A, ZW10

Column: NIHMS1554664-supplement-Sup_DataSet_6.xlsx-Go_Neuron_MDD-Unnamed_15
Genes (206): A4GALT, ABCC2, ACP5, ACSM2B, ACTA1, ACTB, ADORA2B, AGO1, AKAP6, ALDH1L2, ALDH5A1, ANKZF1, ARID4B, ARRDC3, AURKA, BAIAP3, BAZ2A, BCCIP, BEST1, BRINP1, BST1, BZW1, C6, CACNA2D2, CALCA, CAMTA1, CASP8, CAV1, CD274, CD320, CD84, CDC45, CDK13, CDK5, CDKN1B, CEACAM1, CHFR, CLCA1, CLCN6, CLOCK, CNOT6, CPEB2, CRAMP1, CREB1, CRTC1, CRTC2, CSF3, CTDP1, DCN, DCUN1D4, DDX54, DENND1A, DNAH8, DNAJB2, DNAJB6, DPEP1, DSC2, DYNLRB1, EEF1E1, EEF2K, ELAVL2, EML1, EMP2, ENAM, EZH2, FDFT1, GAB2, GABRA1, GANAB, GATB, GCKR, GLS2, GNB1, GOLGA3, GRIK5, GRIN1, HOMER3, HPN, HTR1B, IARS2, ID2, IFT88, IHH, IL6, INSRR, ITGB1, ITGB8, KANSL3, KAT8, KIF26A, KPNB1, KPTN, KRT8, LATS1, MAP4K4, MAPK3, MAT2B, MAVS, MBD3, MEF2C, METTL22, MIEF1, MKKS, MTA3, MTO1, MUSK, MYLK, NABP2, NCF1, NDC1, NDE1, NDUFS3, NFATC1, NINL, NLGN2, NLK, NME5, NPHP3, NR1H4, NR4A1, NUP133, OS9, OTOA, OXCT1, P2RX7, PACRG, PAFAH1B1, PARK7, PCSK9, PDCD10, PDE4B, PHACTR2, PHACTR3, PHF13, PIK3C2A, PIK3C2B, PIK3R2, PLEKHG6, PLOD3, PML, POLR2B, PPARGC1A, PSMB1, PSMC2, PSMC3, PSMD3, PTBP2, PTPRS, RAB27B, RAB35, RANGAP1, RC3H2, REST, RFC5, RHOA, RIN1, RNF4, RNF8, RTN4, RTN4R, SELE, SH3PXD2A, SHISA9, SIRT1, SLC12A3, SLC25A21, SLC26A7, SLC4A10, SLC4A9, SORBS1, SPAG9, SPAST, SPPL3, STAT1, STK24, STK39, STN1, STX12, SUFU, SYNE2, TAOK3, TAS2R10, TAS2R46, TCN1, TFAP2A, TGFB1, TIPIN, TNC, TNFRSF12A, TNIP3, TOP2B, TPR, TRAT1, TUSC3, U2AF2, UNK, UQCRFS1, VAMP2, VCL, VDR, WDR45B, WDTC1, WIPI1, XRCC5, ZMYND8, ZW10

Column: NIHMS1554664-supplement-Sup_DataSet_6.xlsx-Go_Neuron_MDD-Unnamed_16
Genes (195): AACS, ABCC2, ABCC6, ADAM22, ALDH5A1, ANLN, APOH, ARID1B, ARV1, ASIC3, ASS1, ATG14, ATP2A2, BAG1, BAIAP3, BBS2, BCL6, BDNF, BNIP3L, BRD8, CACYBP, CASR, CBX8, CD3D, CDC45, CDC5L, CHORDC1, CHRNA1, CLCA1, CLCA4, CNN2, CNOT1, COLGALT1, COQ10B, COX7B2, CPEB3, CPS1, CREB3L1, CRY1, CSNK2A1, CUL7, CYBA, CYFIP2, CYLD, DAG1, DCANP1, DLGAP5, DNAH5, DNAJC2, DNAL1, DNM1L, DPH2, DSG3, DYNC1I2, EED, EIF2B3, EIF4EBP2, ELP1, EPB41L2, EPS15, ESRRB, EXOSC8, FANCI, FANCL, FASTKD4, FBXW11, FOXJ1, FOXN4, G3BP2, GLUL, GNAI2, GNAS, GNG13, GOSR2, GRM5, GRM8, GSTT2B, HAMP, HSPA9, HYAL2, IARS2, IK, IL23R, IL5, ISL1, ITCH, ITGB1BP1, ITGB4, JARID2, JMJD6, KCNG1, KCNN2, KDM5A, KDM6B, KIF20A, KIF26A, KMT2A, LARP6, LHX2, LYZ, MEFV, MFN1, MKS1, MMAB, MUL1, MUSK, MYLK, MYO9A, MYOC, NAA40, NCAPH, NEIL3, NID1, NLGN1, NOS1, NR1D1, NR1H3, NR5A1, NRXN1, NSFL1C, NUP37, P2RX1, PARK7, PARP1, PCM1, PFN1, PIK3C2G, PKD1, PKD2, PLA2G10, PLAUR, PLET1, POU4F1, PPARGC1A, PPP1R9B, PPP2R5D, PRKACA, PRKCQ, PSMC1, PSMC3, PSMC4, PTPRN, PYCR2, PYY, RABGAP1, RAD23B, RALGPS1, RASA1, RHOA, RPS6KA4, SCD, SCFD1, SDK2, SEZ6, SIRT1, SIRT4, SLC12A1, SLC23A1, SLC26A1, SLC26A2, SMARCA2, SMARCE1, SMCR8, SNCA, SNCAIP, SORBS1, SP3, SPIN1, SPTBN5, ST3GAL4, ST8SIA1, STIMATE, STMN2, SUPT7L, TARBP1, TAS2R39, TBXA2R, TFAP2B, TFDP2, TRIM8, TRMT11, U2AF2, UBA6, UCHL5, UGT1A8, USB1, VAMP3, VCAN, WIPI2, WNT3, WNT5A, YBX3, YWHAE, ZMIZ2, ZNF365

Column: NIHMS1554664-supplement-Sup_DataSet_6.xlsx-Go_Neuron_MDD-Unnamed_17
Genes (187): ACACB, ACOT13, ADD1, AFF4, AKR1B1, ALCAM, ALDH1L1, ALDH5A1, ANO2, ANO8, APAF1, APC, ARHGEF2, ATXN7L3, B3GNT7, BACH1, BAZ2A, BICD1, BTBD1, CAMKK2, CASP8, CASQ2, CASR, CC2D2A, CDH19, CDKN1B, CELF1, CENPF, CES1, CHMP1A, CHRNE, CLCA4, COX8A, CREB3L1, CTNNA2, CTSC, CYGB, CYP7B1, DAZAP1, DDX5, DENND1B, DLST, DNAJB6, DNAJC5, DPH6, DRD2, DSC3, E2F2, ECT2, EGR1, EHD2, ESR1, F7, FLT4, FOXP1, GABRA1, GBF1, GCLM, GIPR, GNAI2, GNAT2, GRIN2A, GRM5, GSTM1, HDAC9, HMGB1, HMMR, HSPH1, HYAL1, IARS2, IDE, IGFBP4, IL12RB1, INO80, KAT2B, KCNJ5, KCNQ1, KIF2A, KLF2, KNSTRN, KRR1, LILRB2, LSM7, MAP2K4, MAP4K4, MAVS, MED1, MEF2A, MGLL, MMP20, MMUT, MPC1, MPND, MSH6, MYLK2, MYO16, NAGPA, NBN, NEUROG1, NLGN1, NOTCH1, NR3C1, NTSR1, NUCB1, NUP133, OPRK1, OSBPL3, OVOL2, P2RY6, PARD6A, PARK7, PAX4, PCM1, PCNA, PDLIM4, PEX5L, PFN1, PHLDB1, PHLPP2, PIP5K1A, PKD1, PLEC, PML, PPID, PRDM6, PRDX6, PRKACB, PRKD1, PSEN1, PTGES3, PTN, PYCR2, RAB11FIP3, RAB3B, RALBP1, RAMP2, RAPGEF2, RASA1, RCN1, RERE, RIF1, RIPK2, RNF14, RNF19B, RPA2, RTN4, SDK1, SEC14L2, SEC23A, SEH1L, SIRT1, SLC25A20, SLC26A1, SLC26A7, SLC4A2, SLC5A8, SLC6A13, SLC9A1, SNTA1, SOX11, SPX, ST3GAL5, SUPV3L1, TAB2, TAF12, TAOK1, TAS2R43, TBC1D14, TDP2, TEKT3, TESC, TESK2, TFAP2B, TIFAB, TOMM20, TONSL, TRERF1, TRIM62, TSC2, TTC19, UBR2, USP2, YIPF1, ZFYVE26, ZMYND8, ZP3, ZW10

Column: NIHMS1554664-supplement-Sup_DataSet_6.xlsx-Go_Neuron_MDD-Unnamed_18
Genes (187): ACADL, ADCY9, AHNAK2, AKT2, ALDH1A3, ALG10B, AP3M2, ARID1B, ARID4B, ATXN3, AXIN1, B4GALT5, BEST1, BOLL, BTBD1, BTBD10, CABIN1, CACYBP, CAMK2A, CAP2, CARD10, CASP8, CASR, CBX3, CCDC62, CCNA1, CD36, CD58, CD8B, CDHR2, CELF4, CENPA, CEP72, CHADL, CIZ1, CLOCK, COL7A1, COX5A, CPEB4, CRY1, CTNNA1, CTRC, CYB5R3, CYGB, DCLRE1B, DDX17, DEPDC1, DHX9, DLL4, DNAH3, DNAJC5, DRD3, DSC1, DUSP2, EFHC1, ELAVL1, EN1, EP300, ESR1, FGF10, FOXH1, GABRA1, GLRB, GNAS, GOLGA3, GRM7, GRPEL1, GSTM5, HAAO, HAGH, HERPUD1, HSP90AA1, HSPA5, HYAL4, IDO1, IGF1, IHH, INO80, ITCH, JAK3, KANSL3, KCNG1, KCNJ2, KIFAP3, LATS1, LCP1, LGSN, LIPE, LONP1, LSM4, MAML1, MAP3K7, MAP4, MAPK8IP2, MECOM, MED1, MED12L, MEF2C, MEGF11, MEOX2, MKKS, MMP25, MTFR1L, MYO18B, NALCN, NCAPD2, NDE1, NME5, NPFF, NR5A2, NUP50, OXCT1, P2RX7, PABPC1L, PACRG, PDCD5, PER1, PHF13, PHF20, PHLDB2, PIK3C3, PIP4K2A, POLR2E, PREX2, PSD, PSMB7, PUM2, QDPR, RAB35, RAB6A, RABGAP1, RAD50, RANGAP1, RAPGEF1, RARB, RBM7, RCAN3, RELN, REST, RFC5, RHOA, RNF125, RPA3, RPS6KA2, SARS1, SCAI, SCAMP5, SCARB1, SEC31A, SIRT5, SLC22A8, SLC24A4, SLC25A42, SLC26A7, SLC6A7, SLC8A1, SMC2, SMG6, SNX1, SNX3, SPAST, SPI1, ST6GALNAC5, ST8SIA4, STAB1, STAT1, STX17, SYT7, TAS2R20, TERF2, THOC1, TNFRSF1A, TNKS, TOMM5, TOX3, TRIM32, TRMT61B, TRNT1, TRPV4, TSPAN32, TTC21B, UBE2B, UBE3D, VDAC3, XRCC3, YWHAB, ZNF502

Column: NIHMS1554664-supplement-Sup_DataSet_6.xlsx-Go_Neuron_MDD-Unnamed_19
Genes (182): AAAS, ACTN4, ADSS2, AHI1, AKAP9, ALDH4A1, AMN, ANO2, ARID4A, ARL8B, ASB1, ATF2, ATP2C1, B4GALT3, BAG1, BAG2, BBS4, BCAR1, BICD1, BMP2, C1QBP, CALCOCO1, CAMK2A, CARD11, CARD19, CASP8, CC2D2A, CCNT2, CD2, CD4, CDH1, CELSR1, CEP68, CFAP20, CKAP2, CLOCK, COXFA4L2, CPEB2, CPSF1, CYC1, CYLD, DAB2IP, DAG1, DBNL, DNAAF5, DNAJA2, DNMT3B, DYNC1I2, DYNLL1, EP300, ESPNL, EXOSC2, FAF1, FAM13B, FASTKD2, FERMT2, FOXO1, FOXP1, FSCN1, FXR1, FZD3, GCK, GHR, GIPR, GLS, GLUD1, GRIK5, GSK3A, GSTM3, GSTO2, HIRA, HSPA5, HTR2A, IHH, IL2RA, ITGB1, JAKMIP1, JOSD1, KAT2A, KCNG1, KCNN2, KCNQ1, KIF20A, KMT2A, LATS1, MAP1A, MAP4K4, MASP2, MBOAT7, MCM3, METTL22, METTL2A, MMP9, MTTP, NCOA1, NDFIP2, NFKB1, NOX4, NR1H4, NR3C1, NR4A3, NRCAM, NUSAP1, OIP5, P2RX3, PAFAH1B3, PBX3, PCID2, PDE4B, PER3, PHACTR4, PIK3C2A, PIK3CB, PIK3R2, PINK1, PIP4K2C, PITPNM3, PLA2R1, PLCB2, PRDX6, PSMG3, PTPA, PTPRJ, PUM2, RAB11A, RAB1A, RAC2, RANBP1, RB1, RBM15, RDH13, RFC2, RHOA, RIOK3, RIPK2, RNF125, ROCK1, ROGDI, RPN2, RPS6KA2, SBF1, SCN4B, SDCCAG8, SIRT4, SLC22A9, SLC25A21, SLC26A2, SLC26A5, SLC4A4, SMARCA4, SMC4, SNRPA, SPAM1, SPTBN1, SQLE, SRI, ST3GAL5, STARD13, STIL, STOML1, SVIL, TAF5L, TAS2R30, TCHP, TCP11, TFG, TFRC, TNFRSF1B, TOMM7, TRIP11, TRMT10C, TTC28, UBA5, UCN, UQCRQ, VAMP2, VCL, WNT3A, WNT5A, XRCC3, ZMYM2, ZNF365

Column: NIHMS1554664-supplement-Sup_DataSet_6.xlsx-Go_Neuron_MDD-Unnamed_20
Genes (180): AACS, AARS1, ACOD1, ADRB2, AGBL5, ALG5, ANO2, APC2, ATP1A3, AZGP1, B3GALT2, BAG5, BCL6, BDNF, BIRC5, BRD4, BUD23, BUD31, CA3, CCNK, CCSAP, CD244, CD247, CD320, CD40, CDCA5, CDK5, CEP250, CEP68, CHEK1, CIZ1, CKB, COMT, COX8C, CRYZ, CTNNA1, CTSS, CXADR, CYP4F2, DCN, DDX11, DLST, DMP1, DYNC2H1, EGR2, EIF2B3, ELAVL1, ELOVL1, ENO1, ERLIN1, ESR1, ESRRB, ETFDH, FAM135A, FCGR2B, FGGY, FSCN1, GBP1, GET4, GPR68, GRIK5, GRIN3B, GSK3A, GSN, HAUS4, HAVCR2, HDAC4, HELZ2, HEYL, HIPK1, HSPH1, ID1, IGF2BP1, IL18RAP, ISL1, ITPKB, JADE2, KAT2A, KAT7, KCNA5, KCNH2, KCNQ1, KCNQ2, KIFAP3, LAPTM4A, LARP6, LMAN2L, LMO3, LTK, MAP1LC3B, MAP2, MAP2K5, MAPKAP1, MDFIC, MEOX2, MGST3, MRI1, NAGLU, NAGS, NFKB1, NFKBIA, NKX6-1, NOP53, NOTCH3, NRP1, NRXN1, NUMB, NUP188, NUP37, OPN3, OPRK1, OPRL1, P2RX4, PABPC1, PACSIN2, PAK1, PCM1, PIAS1, PIH1D1, PIP5KL1, PKP4, POLN, POLR2F, PPARG, PPP1R16B, PPP1R3C, PPP2R1A, PRKG1, PSMC6, PSMD4, PSME4, PTPN23, PTPRN, PUS1, RAB11A, RAB11FIP4, RAD23B, RAD51, RAPGEF2, RBFOX1, RCOR1, RMDN3, RNF114, RPL13A, RPLP0, RPS6KA2, RTN4, RTN4R, SETDB2, SEZ6, SFRP1, SIRT1, SKIC8, SLC11A1, SLC13A1, SLC22A3, SLC26A9, SLC7A11, SNCA, ST6GALNAC5, STAT1, STMN1, SUPT7L, SYNE2, SYT7, TANK, TAS2R31, TCN2, TGFB1, TOMM20L, TRPS1, TTLL7, UBE2D3, UCN, UFD1, UQCRC1, USP2, YWHAE, ZBTB16, ZEB2

Column: NIHMS1554664-supplement-Sup_DataSet_6.xlsx-Go_Neuron_MDD-Unnamed_21
Genes (176): ACACB, ACVR2A, ADRB1, AIRE, ALKBH1, APC, ASAP1, ASIC3, ATP1A2, ATP2B1, B4GALT6, BACH1, BBS4, BRCA1, C20orf173, C2CD5, CA2, CACNB1, CACNG4, CASR, CCDC62, CCDC88C, CD3E, CDH1, CDH17, CEACAM1, CHRNB4, CISD1, CIT, CLASP2, CLDN15, CNNM4, COXFA4, CRB1, CRY2, CSF3, CTNS, DDHD2, DNAH3, DVL3, DYNC1H1, DYNC1I2, EFHC1, EHD1, ERBB3, FAAP24, FAP, FASTKD2, FASTKD5, FBXW4, FSTL3, GATA4, GHRL, GLS2, GNAI1, GNAO1, GPAA1, GRB10, GRM7, GSK3A, GSTO1, HDAC9, HIPK2, HPN, HSP90AA1, HSPA8, ICAM1, IL1B, IL23A, JAKMIP1, JAM3, KANSL1, KANSL1L, KCNH2, KCNQ1, KDR, KIF11, KIF22, KIF2A, KPNB1, LARP6, LMBRD1, LRRC55, MANBA, MAPRE3, MARCHF7, MARK2, MBD3, MDH2, MOV10L1, MTHFR, MVP, NCAPD3, NCAPH, NEK4, NELL2, NFE2L2, NINL, NLGN1, NOTCH1, NR1H4, NR4A1, NSF, NT5C3B, NTN1, OPRK1, PARK7, PCGF6, PHF19, PIK3C3, PIK3CD, PKD2, PKD2L2, PKHD1, PLN, POLQ, POLR2C, PPARGC1A, PPP1R37, PPP6C, PRKACA, PRKCQ, PRSS3, PSMA3, PSMB4, PTPRM, PTPRS, RAB11A, RAB27A, RANGAP1, RAP1GAP, RBPJ, RELA, RIGI, RNF125, RNF19A, RPL5, SCNN1D, SEMA4C, SEMA6D, SENP2, SERPINB7, SETD1A, SIRT1, SLC25A4, SLC27A5, SLC30A9, SLC4A11, SLC4A2, SLC4A5, SLF1, SMARCD1, STRN, SUFU, SUPT16H, TARBP2, TGFB1, THOC1, THRAP3, TLK2, TNR, TOMM6, TPR, TRIM21, TRIM28, TRPM4, UBA2, UBE2B, WASL, WBP2, WDFY3, WDR45B, XIRP2, YTHDC1, YWHAE, ZNHIT1

Column: NIHMS1554664-supplement-Sup_DataSet_6.xlsx-Go_Neuron_MDD-Unnamed_22
Genes (166): ABHD5, ACHE, ACTB, AIRE, ALDH18A1, ARHGEF5, ARID3B, ARID4B, ARL8A, ATP1B2, ATP8B1, AURKA, B3GALNT1, BBS4, BEST1, BMAL1, BUD31, C1QBP, CACNB1, CAD, CALB1, CBL, CD40, CDC73, CDKN1B, CEACAM1, CFAP20, CHCHD5, CHD6, CHMP3, CHORDC1, CLEC16A, CNOT12, COL1A1, CREB3L1, CTNND2, CTTN, CTTNBP2, DCANP1, DDX20, DHFR2, DIS3L2, DMPK, DNAAF2, DNAH5, DPH3, DSC2, DVL1, EED, EIF2AK3, EIF5, EP300, EPN3, EVPL, F2, FBXW11, FGB, GAL3ST1, GBF1, GFI1, GNAS, GPLD1, GRIA2, GRIK5, GSTP1, HMGA2, HNRNPA2B1, HPGDS, HTT, ICAM3, IDE, IFNG, ISL1, KCNAB2, KCNG1, KCNH2, KMT2A, LBP, LBX1, LRSAM1, MAML2, MAN1A1, MAP2, MAP2K1, MAP3K13, MAPRE1, MEOX2, MMADHC, MTUS2, MYLK, MYO1A, NCF1, NEDD1, NEK7, NFKB1, NME8, NNAT, NUCKS1, OPRM1, OXCT1, PAPOLA, PCNA, PDE4B, PIGR, PIP5K1C, PLXNA2, PML, PMS2, POLR2E, POLR2I, PPARG, PPARGC1A, PPP2R5C, PRKACA, PRKN, PRORP, PSMC1, PSMC2, PTGES3, PTPA, QARS1, RAB27A, RAB29, RAE1, RAPGEF2, RARRES2, RB1CC1, RFC4, RHOA, RHOU, RNF138, RNF4, RNF8, RPA1, RXFP2, RYBP, SC5D, SEC22A, SERPINB7, SLC1A3, SLC26A2, SLC26A3, SMARCB1, SPAST, SPI1, SPINT2, ST3GAL3, STAMBP, STYXL1, TAF12, TAF5, TFAP2A, TFAP4, TGFBR1, THRA, TRAF3, TTN, UCN, VAMP2, WDPCP, WDR72, WIPI1, YTHDC1, ZFP36, ZMIZ2, ZMYND11

Column: NIHMS1554664-supplement-Sup_DataSet_6.xlsx-Go_Neuron_MDD-Unnamed_23
Genes (162): A4GALT, AARS1, ABCC6, ABCC9, ACADVL, ADAMTS9, AKR1B1, APLNR, APOA5, ARPP19, ATG16L1, ATP5IF1, AURKA, B3GNT2, BAZ2A, BBS4, BCL11A, BIN1, BIRC5, BMI1, BRMS1L, CALCA, CASR, CAT, CBL, CCDC93, CDC5L, CEP76, CFAP20, CFAP46, CHEK2, CHRNA2, CHRNA3, CNOT12, CORO1C, CPB2, CRB2, CREB1, CSF2, CTNNA3, CTRB1, DAD1, DAG1, DCP1B, DCTN1, DDX1, DHX58, DMPK, DNAH10, E2F6, EARS2, EEF1A2, EIF2B3, F2, FGFR1, FOXN4, FOXP1, FSHR, GATB, GDI2, GOSR2, GSTM1, GSTM4, GSTP1, HDAC4, HGF, HIF1A, HIPK3, HMGA2, HNRNPR, HTR4, HTT, HYDIN, IFIH1, IGSF9B, IL12B, ISL1, ITGB1BP1, JUP, KANK1, KAT2B, KCNAB2, KCNJ13, KCNK2, KIF2A, KLHL21, KNDC1, KPNA3, LRRC17, LTF, MAN2A1, MAPK9, MARK3, MBIP, MCOLN3, MDM2, MGST2, MIXL1, NAA50, NCK1, NCOA2, NDUFA10, NR1D1, NRXN1, NUP43, PAIP1, PBLD, PBX1, PCM1, PEX7, PHPT1, PIK3C3, PIK3CB, PIPOX, POLR2F, PPARGC1A, PPP1R3C, PRCP, PRDX5, PSMA6, PSMC3, PTGES3, RAB11FIP2, RAI14, RERG, RHOA, RNF144B, RRAGD, RTP3, SEH1L, SIRT2, SLC26A5, SLC39A9, SLC4A2, SLC9A1, SNCA, SNX3, SNX5, SNX9, SPART, SRPK1, STIM1, STK24, SYT13, TFRC, TGFB1, TGFBR2, TIFAB, TLR4, TPX2, UBXN1, UNC45A, URI1, USP36, VCPKMT, VDAC3, VRK2, WIPI2, XIRP1, XPA, XRCC3, ZBTB1

Column: NIHMS1554664-supplement-Sup_DataSet_6.xlsx-Go_Neuron_MDD-Unnamed_24
Genes (160): ABLIM1, ACAP1, ACOT7, ADGRA2, ALKBH5, APC, APOA4, ARPC3, ATP1A3, B3GALT1, B4GALT1, BAG2, BCAT1, BCL9L, BIRC2, BLM, CACNB1, CAMK2A, CAMKK2, CAPN1, CARM1, CARTPT, CCDC40, CDH7, CHRNA10, CLN6, CLP1, CNGB1, CNOT8, COX4I1, CSNK1D, CTRB2, CTSC, CXCL9, CYP1A1, DAG1, DCUN1D5, DDX5, DNAJB1, DRD2, DSG4, DUSP26, DYNLL1, DYNLL2, E2F6, FAM161A, FANCI, FKBP6, FOLH1, FOXP1, FSHB, GAB2, GABRP, GCG, GCKR, GFAP, GHR, GPLD1, GRIK5, GSTA4, HCN4, HELLS, HERPUD1, HOXB5, HOXC4, HPCA, HYAL1, ICOS, ITCH, ITGA8, KCNJ2, KCNMB2, KCNN2, KCNQ4, KDM6B, KIF27, KIF9, KIFAP3, KLC1, KLF11, KLK4, MAML3, MAP2K7, MEF2C, MPP7, MTA3, MTFMT, MYH7B, NCAPH, NFKBIA, NNAT, NOS1, NRXN3, NUTF2, OGFOD1, OLFM4, OPRK1, P2RX7, PARK7, PARP1, PCM1, PCNA, PHF23, PINK1, PLD1, POLR1A, POPDC1, POT1, PPARG, PPARGC1A, PPP1R9B, PPP2R5B, PRPF6, PRSS8, PSEN1, PSMD6, PTGES3, RAB11FIP3, RAC3, RAD18, RAD9B, RIPK1, RNF19A, RPGRIP1L, RPS6KB1, RTCB, SALL1, SCAI, SF3A1, SH3PXD2B, SHMT1, SIRT1, SLC26A5, SLC26A9, SLC4A7, SLF1, SMARCA4, SNCA, SNW1, SOX10, SOX6, SPATA7, SPRED1, SRF, STAT1, STAU1, STIMATE, STK17B, STT3A, TADA1, TAF1L, TAS2R1, TM7SF3, TNK2, TRIM36, TRIM45, TRIM8, UNC45B, ZFP36, ZNF385A

Column: NIHMS1554664-supplement-Sup_DataSet_6.xlsx-Go_Neuron_MDD-Unnamed_25
Genes (158): ACTG1, ACVR1B, ADCYAP1R1, AK8, AKAP7, APOBEC1, APOL1, ARHGDIA, ATG7, ATP6V1B1, BARX2, BRINP1, C2CD5, CA13, CAMK2D, CASR, CCP110, CDC73, CDCA8, CDKN1B, CENPL, CEP131, CER1, CFHR2, CNOT3, CPEB2, CPEB3, CPEB4, CRTC3, DACT3, DCAF6, DDX17, DNAJC25, DPEP1, DRD3, DTNBP1, DYNLL1, ESPL1, ESRRB, EXOC1, FBXO4, FCGR2B, FOXP1, GSK3B, GSN, GSTA5, GTF2F1, HAUS4, HDAC7, HINFP, ICAM4, IGF2BP3, IL23A, IPO5, ITGA6, KAT6B, KAZN, KIF22, KIF26B, KIFAP3, KLHL42, KNSTRN, LCT, LEP, LGALS9, LSM6, LXN, LYPLA1, MAP2K3, MAP4K4, MARK1, MEF2C, MFHAS1, MINDY2, MMRN2, MVK, MYBPC3, NDUFA2, NEDD4, NOX4, NR5A1, NSF, NUP50, NUP93, OAT, ODAPH, P2RX4, PCDHB4, PDPR, PHACTR2, PHC3, PHPT1, PIK3CB, PLA2G3, PLD1, PLEK2, PPARGC1B, PPP2R5D, PRKAA1, PRKACA, PROZ, PSMC3, PTPN23, PTPRS, RAB11FIP3, RAB35, RAC2, REST, RIC8A, RIF1, RNH1, RPA2, RPS27A, RPS3, SAMD4B, SARS2, SETD6, SHISA9, SIRT2, SLC19A1, SLC2A4RG, SLC4A8, SLC9A1, SMARCAL1, SNCA, SOX10, SPART, SPIB, SPTBN2, SRC, SRF, SSBP4, SYT10, TAOK1, TAS1R3, TCN2, TGFB1, THOC5, THRA, TLR2, TNFSF4, TNKS, TP53INP1, TRIM32, TRIP4, TRPC7, TRPM5, TRPV4, TTLL1, UGGT1, UGT8, USP2, USP22, USP42, VASP, XRCC5, YTHDF2, ZDHHC5

Column: NIHMS1554664-supplement-Sup_DataSet_6.xlsx-Go_Neuron_MDD-Unnamed_26
Genes (148): AAAS, ABCC1, ACOD1, ACTR1A, ACVR1B, ACVR1C, ADCY2, ADCYAP1, AFG1L, AGAP3, AICDA, AKAP7, ANK2, ANKRD54, ARHGEF7, ATP5IF1, B3GALT6, BCL10, BIRC5, BRPF1, CASQ2, CBX3, CCNE1, CCR4, CD244, CEACAM1, CEP19, CEP55, CHMP2A, CHRNA3, CHRND, CKAP2, CLASP2, CLCA1, CLSPN, COL7A1, COMT, CPEB2, CST1, CUL7, CXCR5, CYLD, DCAF13, DCUN1D2, DLD, DNAJB2, DPCD, DRD2, DTNBP1, DYNC1I2, EDEM3, EPHB2, ESR2, FAM20C, FANCD2, FBXO4, FLRT2, FSCN2, GPLD1, GRIK5, GSK3B, GSTK1, GTF3C4, GYS2, HBA2, HBEGF, HMGCS1, HSP90AA1, HSPH1, ICAM5, IL12B, IRF1, ITCH, KARS1, KAT6B, KCNAB2, KCNQ1, KCNQ2, KLHL22, KPNB1, LARGE1, LATS1, MAP4, MAST2, MBD3, MCPH1, MECOM, MGA, MTOR, MYDGF, MYO15A, MYOC, NFKBIA, NGEF, NMI, NOTCH1, NOX4, NRXN1, PARK7, PATL1, PCDHA6, PIF1, PIH1D1, PIK3C3, PIP4K2C, PLA2R1, PML, PNPLA5, POLR2C, PPARA, PPAT, PPP1R9B, PPP2R5D, PPRC1, PRDM6, PRSS1, PSD, PSMA2, PTPN23, PURA, RAB11A, RABL2B, RACGAP1, RBFOX2, RPL6, RPS3, SARS1, SATB2, SLC26A9, SMARCA4, SPIDR, SREBF1, ST6GALNAC4, STYXL1, SYNJ2BP, TERF2, TFDP1, TM7SF3, TMEM38A, TPX2, TRMT1, TTLL12, USP13, WASF1, WNT5A, ZIC2, ZMPSTE24, ZNHIT1

Column: NIHMS1554664-supplement-Sup_DataSet_6.xlsx-Go_Neuron_MDD-Unnamed_27
Genes (147): ABCC9, ACAP2, ADPRS, AKAP6, ANO8, ARPP19, ASF1A, ASGR1, ATG16L2, ATP1B1, ATP5IF1, AXIN1, B3GNT4, B4GALNT1, BICD1, BRPF1, C6, CACNG5, CCK, CCND3, CCNK, CCR7, CD40, CD59, CDC7, CDK5, CEACAM1, CENPK, CEP152, CHRNA1, CHRNA3, CKAP5, CLCA4, CNTLN, COL4A1, CPEB1, CRTAM, CRX, DIMT1, DNAJB1, DNM1L, DOT1L, DUS4L, EED, EIF4G1, EPCAM, ESPN, FCN1, FEN1, FGF1, GAL, GNAI3, GPLD1, GSK3B, HAT1, HAUS4, HMGB1, HOXD13, IARS2, ICAM1, IGSF9, KCNH2, KCNJ5, KDM4A, KIF11, KIF1B, LATS1, LDB1, LHCGR, LRP4, LRRFIP1, LTC4S, MDH1B, MMP21, MTHFD1, MYO9A, NMU, NNAT, NR0B2, NRCAM, NUP188, NUP88, NUSAP1, ODAD2, PARK7, PARP1, PCM1, PFKFB2, PIEZO1, PLD1, PNPLA3, POLR2B, POLR2G, PPARGC1B, PPID, PPP1R7, PRG3, PRKAA1, PRKACB, PRKCA, PSEN1, PSMD3, PYHIN1, RAP1GAP, RAPGEF2, RBX1, RFX3, RNF13, RNF144A, RPL11, RPLP0, RTP1, RXRG, SCD, SCN2B, SECISBP2L, SFRP1, SLC26A11, SLC4A5, SLC6A2, SMC2, SNW1, SPMIP6, SRF, SRI, STAP1, STAT1, STYK1, SUDS3, SUZ12, SYT4, TBX1, TFG, THRA, TIRAP, TNN, TP53, TRIM71, TTC28, UBC, USP15, WHRN, WNT5A, WRN, XRCC5, YEATS2, ZMYND8

Column: NIHMS1554664-supplement-Sup_DataSet_6.xlsx-Go_Neuron_MDD-Unnamed_28
Genes (143): ABHD12, ACTB, ACTN4, ACVR1, ATG5, ATXN3, B3GNT5, BAZ2B, BCL6, BIRC2, BRDT, BUD31, C2CD3, CACNA1C, CACNG4, CALHM1, CASR, CD36, CD3E, CELF4, CLOCK, CNGB1, CYB5R5, DCLRE1C, DDX6, DPYSL2, DUSP11, DYNC1I2, DYRK2, EIF4EBP3, ELOB, ERH, ERO1B, ETAA1, EVI5, EZH2, FAT2, FEZ2, FGFR1, FXR1, GALP, GHR, GLRA3, GNA15, GNAI2, GNAS, GPR61, GPSM2, GSS, GSTM2, HDAC9, HNRNPD, HSPD1, HTR2A, HYAL1, IHH, INPP5K, IRF1, IRF5, ITGAE, ITPKB, KCNJ2, KCNQ2, KIF23, KIF3B, KIF9, KMO, LONRF1, LSM3, LYZL1, MAP4K1, MAVS, MBD2, MCOLN3, MEAF6, MEF2C, MGMT, MIP, MYO3A, MYO6, NABP2, NCF1, NDEL1, NR1I3, NRIP1, P2RX7, PABPC4, PARD6G, PCDH17, PHPT1, PLRG1, POLDIP3, PPARA, PPARG, PPARGC1A, PRG3, PRKCB, PSEN1, PSMC6, RAB10, RABL2B, RAP1A, RAPGEF2, RAPGEF3, RBX1, RCAN3, RPA1, SCAP, SCT, SDCCAG8, SEC31A, SENP2, SETD5, SH3RF2, SLC17A7, SLC4A5, SMARCA2, SMPD4, SNCA, SPART, SPI1, SRF, ST6GAL2, STX4, TECR, TFDP1, TMEM33, TNFAIP3, TOR1AIP1, TPR, TRAF3, TRDMT1, TRPM3, TRPM7, TSC1, TSKU, TUBB4A, TYR, UNK, WDR73, ZC3H14, ZNF365, ZRANB1

Column: NIHMS1554664-supplement-Sup_DataSet_6.xlsx-Go_Neuron_MDD-Unnamed_29
Genes (141): ACOT8, ADAMTS2, AKAP8, AMTN, APOA2, ARHGAP10, ARL3, ARPP19, ARRDC3, ATP2B4, ATP8B1, ATR, AURKB, B3GNT8, BAG3, BAZ2A, CACNA2D1, CACNG5, CBL, CBX8, CDHR5, CDK5R1, CEMIP2, CISH, CLOCK, CNTLN, COMT, CPS1, CREB1, DCLK1, DDX5, DEK, DHCR24, DLG1, DNAJA1, DSG1, DYNLL1, EIF2B4, EIF4G1, EME1, ERCC2, EXOSC1, FAM161A, FOXC1, FOXL2, FOXP1, GCG, GIP, GLRA1, GLTP, GSTA1, HDAC4, HOOK3, HSPD1, HTR2A, IDO1, IRAK3, KCNK2, KDM4C, KIF3B, LAMC2, LATS1, LYN, LYPLA1, MAP4K4, MAPK3, MCOLN1, MDFIC, MED16, METTL2A, MGRN1, MMS22L, MTAP, MTFR2, MYO1C, MYO3A, NAALAD2, NDUFAF2, NINL, NOD2, NOS1, NPEPPS, NUP98, OPRK1, OPRM1, P2RX3, PABPN1, PALM, PARN, PAX5, PEX5, PIH1D1, PIK3C3, POLQ, PPARG, PPP1R12A, PPP1R8, PPP2R1A, PPP2R2B, PPP6C, PRKACG, PSEN1, PSMA3, PTGES3L-AARSD1, PTPRN, RAB29, RFX3, RNF166, RNF41, ROCK1, RORC, RP1, RPTOR, SCAMP1, SIGMAR1, SIRT1, SLC12A5, SLC22A6, SLC5A5, SNX3, SOX17, SOX5, ST3GAL2, STMN2, TADA2B, TAF5L, TAS2R42, TBX6, TCTA, TGFBR2, THOC5, TICAM1, TNK2, TNRC6A, TRIM6, TRPM5, UBXN1, UBXN2A, USP19, VDAC3, YIPF5

Column: NIHMS1554664-supplement-Sup_DataSet_6.xlsx-Go_Neuron_MDD-Unnamed_30
Genes (139): AACS, ACAP1, ACTN4, AGO1, AKAP9, AP3D1, APC, APMAP, APOA1, AQP1, ASIC4, ATAD2B, B3GNT3, BAG4, BRD4, CACNA1D, CACNG4, CALM3, CCN6, CD209, CD2AP, CD36, CDC7, CDH20, CELF4, CEP41, CEP55, CFAP61, CHL1, CHRNA3, CHRNB3, CKAP2, CKB, COMT, CRTC3, CTDP1, DCP2, DMPK, DNAH11, DNMT3B, EARS2, EGR1, EPC2, EPS15, ERBB2, ESRRA, F11, F2RL1, FANCC, FER, FOXC1, FOXO3, GATA3, GATA4, GCG, GGT5, GHR, GNAI3, GOLGB1, GRB14, GSK3B, GSTA2, HAND2, HDAC7, HIKESHI, HSF1, HTT, IL1B, ITGA6, JMJD6, KIF5A, KIF9, LYG1, LYRM1, MAPRE1, MAS1, MCCC1, MDH2, MIPEP, MOK, MSL2, NOS1, NR1I2, NR5A1, OPRK1, OS9, P2RX2, PARP11, PEX2, PIEZO1, PIK3R1, POLR2I, PPARG, PPARGC1A, PPP2R5C, PSMC1, PTPA, PURB, RAB1B, RANBP1, RFX3, RNF180, RTN4, SEPSECS, SETD2, SIRT2, SIRT5, SIRT6, SLC26A6, SLC6A16, SLC6A4, SPOCK1, SPPL3, SRA1, SRC, SREBF1, SRF, SRSF5, SSBP2, ST6GALNAC6, STIP1, STK17A, STX17, SUMF1, SWI5, TBC1D10A, TGFB1, TM7SF3, TOPAZ1, TP53, TPR, TRAF3, TRIM6, USP4, WASL, WHRN, WNT5A, ZBTB1, ZDHHC21

Column: NIHMS1554664-supplement-Sup_DataSet_6.xlsx-Go_Neuron_MDD-Unnamed_31
Genes (136): A3GALT2, ABCC3, ABHD17A, ACAT2, ACSBG1, AHR, AKT3, ANXA1, APAF1, ASAP1, ASGR2, ATG13, ATG2B, ATM, ATP1A3, ATP2C2, AURKB, B9D1, BAG5, BLNK, BTRC, C2CD3, CA2, CACNA1S, CAV3, CCS, CD34, CDC14B, CDC42BPB, CDK2, CEACAM5, CEP76, CEP83, CHEK1, CHEK2, CHRNA6, CLIP2, CLOCK, DDHD2, DDX17, DHX32, DLG1, DNAAF4, DNAJB4, DPP6, EDN1, EEF1G, ELL, EP400, EPN1, EZH1, FAAP20, FSCN3, GGT1, GLB1L2, GNAI2, GNAI3, GRIK2, GRIK5, GSTP1, HACD3, HDAC9, HYAL1, ID1, IFT25, IL10, ING3, IRF3, KAT7, KATNA1, KCNE2, KIF11, KIF15, KIF20B, LHCGR, LIPG, LSM1, MAP2K4, MAP3K10, MTF2, MYO15A, NCAPG2, NHSL1, NLRC4, NOAZFP, NPAS2, NR5A1, NR6A1, NUP107, OXCT1, P2RX7, PABPN1, PALM, PARP1, PER1, PHF21B, PINK1, PLA2R1, POLR3F, PPP4R4, PSMA6, PURB, PUS3, RAB11FIP5, RBM14, RNF31, RNF40, RPL24, RPS6KA5, RTN4, RTP2, SAE1, SERBP1, SKAP1, SLC1A3, SLC25A25, SLC9A1, SMARCA4, SNCAIP, SNX5, ST8SIA6, STXBP3, SYT4, TACR2, TDRD1, TLR3, TMEM38A, TNRC6C, TP53, TRPA1, UCN, USP2, USP34, VDR, VPS35, WDR35

Column: NIHMS1554664-supplement-Sup_DataSet_6.xlsx-Go_Neuron_MDD-Unnamed_32
Genes (127): AGA, AGO2, AKR1B1, APOBEC3F, ARIH1, ATP8B1, B3GNT6, BAG3, CADM4, CARS1, CDIP1, CEACAM1, CEP192, CHEK2, COG5, CXCL10, CYB5R4, CYLD, DAB2IP, DAND5, DCT, DCTN2, DLX2, EP300, EP400, ESR1, EXOSC4, EZH2, F2, FGFR2, FOXN4, FZD1, FZD3, GABRA4, GHRHR, GIPC1, GNAO1, GPR68, GRIK4, HAX1, HCN4, HNRNPL, HSF1, IL33, INO80, INPP5K, INSIG2, ITGB6, KCNC1, KCNJ3, KCNK2, KIT, LIG1, LIMK1, LRRD1, LYZL2, MAK, MAP3K7, MBD3, MINDY1, MOB4, MYLK2, MYO3A, NCOA7, NGFR, NOD2, NR1I2, NUMA1, NUP155, OTUB1, PABPC1, PARK7, PICK1, PIK3R3, PINK1, PLA2G15, PLCL1, PLK1, PMAIP1, POU4F1, PPID, PPP1R3C, PPP2R5A, PPT1, PRDM1, PTPN22, RAB11A, RAE1, RANBP1, RASAL2, RBM44, RBMS3, RCAN1, REST, RHOA, RIF1, RNF168, RPS6KB1, RXRG, SCN1B, SIRT1, SIRT4, SLC12A2, SLC24A1, SLC25A1, SMARCA5, SMCR8, SORBS1, SRI, SUPT6H, SYVN1, TAF5, TAS2R19, TDRD1, TEKT2, THRB, THY1, TLR4, TNFRSF10A, TNIP3, TP53, TSC1, UBE2M, UNC13C, VDAC3, YWHAE, ZNF365

Column: NIHMS1554664-supplement-Sup_DataSet_6.xlsx-Go_Neuron_MDD-Unnamed_33
Genes (124): ACTA2, ADCYAP1, AKT1, AMN, ANO8, ARG2, ARHGAP15, ASPM, ATG9B, B4GALT3, BAG5, BCAR1, BIRC5, BLM, CA2, CACNB1, CACNB2, CACYBP, CARS1, CCDC14, CCP110, CDH23, CEP164, CHI3L1, CHRNA3, CIRBP, CLCN3, COLGALT2, CTTN, CXCL11, DCPS, DDX17, EIF2AK4, EIF2B2, ELOF1, EPS15, EXO5, FADD, FGFR1, FOXL2, FOXP1, GGTLC2, GNAS, GRID2, GTF2F1, HARS2, HIPK2, HSPB8, HSPD1, IL12RB1, IQGAP1, KAT14, KIF20A, KPNA1, LONRF2, LYZL4, MAPKBP1, MOV10, MTA3, MYO15A, MYO3A, NCAPG2, NCF1, NDUFV3, NEFH, NFKBIA, NR4A2, NR5A1, NR6A1, NSD2, NUP93, P2RX1, PHF21A, PIBF1, PIK3R1, PITPNM2, PLAA, PLCG1, POGZ, POR, PREPL, PRKCD, RAB11FIP2, RAB11FIP3, RAD23B, RBMS1, RECQL5, RHOA, RNF139, RNF41, RNF8, RTN4, SCG3, SKIC3, SMARCC2, SNRNP70, SNX19, SOCS2, SORT1, SOX18, SREBF1, STK24, STOM, STT3B, SYT1, TAS2R50, TGFB1, TLL1, TLR2, TNR, TONSL, TRIB2, TRMT2A, TRPM8, TSC1, TUT7, TYRO3, USP19, USP8, UTP23, VSTM2L, WIPI1, XPO5, ZDHHC18

Column: NIHMS1554664-supplement-Sup_DataSet_6.xlsx-Go_Neuron_MDD-Unnamed_34
Genes (124): ABHD17C, ACLY, ATG16L1, ATG7, ATP1A3, ATRIP, BAG4, BAG5, BBS4, BCKDHB, BCO2, BMP2, BMP4, CASC3, CBR4, CEP72, CHFR, CNOT7, COMT, CPEB3, CRTAM, CYLD, CYP7B1, DCLK1, DMC1, DNAH1, DRD2, EDN1, EGR1, EIF2AK3, EXOC1, EXOC2, FERMT2, FOXJ2, FSCN3, GLG1, GLRB, GRIA4, GSTZ1, HARS2, HDAC7, HPN, IL34, KCNN2, KCNQ2, KDM5A, KDM6B, KIAA0319, KIAA0753, KIDINS220, KIF2A, KLHL2, KMO, KMT5B, LGALS13, LGALS9, MAP2K6, MAP3K1, MAP4K1, MAPK1, MCOLN1, MFHAS1, NCAPD3, NCOA5, NEU3, NMU, NOS1, NOTO, NR2F6, NRP1, PAK1, PARK7, PDE3A, PER1, PICK1, POLDIP3, PPARG, PPP3CA, PRCP, PRKCZ, PRNP, PSMA2, PSMA4, RAB11A, RAB4A, RANGAP1, RAP1GAP, RASA1, RPN1, RRAS2, RWDD1, SCN3B, SEC14L1, SEC31A, SELENON, SIKE1, SLC8B1, SLC9A1, SMAD9, SMARCAD1, SNCA, SRA1, SSBP3, ST6GALNAC6, STAT1, SUMO1, SUPT6H, TADA1, TARS1, TBCD, THBS1, TP53, TRAPPC12, TRIM72, TRPC7, TSC1, TTLL1, TUT1, UBE2L6, UCN, USP45, VPS35, YTHDC1, ZMYND8

Column: NIHMS1554664-supplement-Sup_DataSet_6.xlsx-Go_Neuron_MDD-Unnamed_35
Genes (123): ACTR1B, ACVR1B, ADAM28, AFAP1L2, AGAP2, AGL, AKAP6, ANK3, ANKZF1, APOBEC3H, ARCN1, ARHGEF1, ARIH2, ARRB2, BABAM2, BOLL, BUD31, C1QBP, C1QTNF2, CACNA1S, CACNG5, CCAR2, CD40, CDH23, CEP152, CEP70, CHEK2, CSNK1D, DICER1, DMPK, DNAJC7, DPYS, DRD2, DYNC1LI2, EED, EGR1, ELP4, EP300, ERN1, EXOSC6, FBXW4, GAL, GJB6, GLE1, GPR62, GRIA1, HAUS3, HNF4G, HSD17B7, ICAM1, IFT80, IL1B, INO80, KAT6B, KCNAB2, KCND3, KCNH4, KCNQ1, KDM3A, KIF20A, KMT2A, LMO4, MACROH2A1, MAP2K2, MCM7, MGLL, MICALL1, MTHFD1, MTPN, NASP, NCOA2, NDUFAF2, NECTIN1, NEDD4, NEFH, NEU3, NLGN1, NLRC4, NME8, NOS1AP, NR3C1, NRDC, NUP62, NUP88, P2RX4, PARD3, PEX5, PLA2G4C, PLCB4, PLOD1, PML, POLD1, PPARGC1A, PPP1R36, PRDM5, PRMT5, PSMC6, PTBP2, RAB13, RAD23A, RAPGEF3, RARG, RARS1, RFC4, RFWD3, RHOB, SIRT4, SLC27A6, SLC4A9, SMURF1, SPTBN2, SRRT, STAT6, STYXL1, TAB1, TAL1, TAS2R13, TIE1, TRAF3, TRPV4, TXNDC9, TYRO3, VCP

Column: NIHMS1554664-supplement-Sup_DataSet_6.xlsx-Go_Neuron_MDD-Unnamed_36
Genes (122): ABCC9, ABHD13, ACTA2, ACVR1B, ACVR1C, AJUBA, ALDOA, ALMS1, ANKRD17, ANKRD53, APOH, ARPC3, ARPP19, ASIC3, ATG9A, B3GALT2, BAG3, BAZ2A, BBS4, BIRC5, BRPF1, CACNG4, CAMTA1, CD14, CD40, CDC123, CDC6, CENPX, CEP19, CHRNA4, CHRNB2, COL1A1, DCC, DDX5, DENND1A, DRD2, DYNLL1, ECT2, EP300, ESRRA, EZR, FAF1, FBXL15, FER, FOXL2, FOXO1, GABRG2, GABRP, GCG, GLB1L, GPER1, GPNMB, GSK3B, GSS, GTF2H1, HAL, HIF1AN, HSF1, HSPD1, IER5, IFT27, IL23R, JUP, KCNJ16, KCNK2, KIF21B, KIF4B, LIMK1, MBD2, METTL4, MIB1, MINDY2, MKKS, NABP1, NBN, NDUFS3, NFKBIA, NKD2, NPY2R, NUP43, P2RX3, PACSIN2, PARK7, PCDHB2, PKD2L1, PKP2, PML, PON3, PRKN, PSMC1, PTPRE, RAN, RFX2, RFX3, RNF4, SCT, SIRT2, SLC8A2, SP100, SPRY2, SPTB, STRN, SUPT6H, SYTL1, TARS1, TBX6, TFAP2C, TNRC6B, TNRC6C, TOR1AIP2, TP53INP1, TXK, TXNDC9, UBXN2B, UQCRQ, USP28, USP8, WRN, XRN1, ZDHHC8, ZFAND2B, ZFP36L2

Column: NIHMS1554664-supplement-Sup_DataSet_6.xlsx-Go_Neuron_MDD-Unnamed_37
Genes (118): ABCC5, ADAMTS6, AHCY, ANKLE2, ASIC2, ATP1B3, B4GALNT2, BAG4, BBS1, BRSK2, CAD, CARHSP1, CD79A, CDC5L, CDH9, CDKN1B, CFAP61, CHRNA3, CMA1, CPN1, CREB1, CTSG, CUL2, DDX25, DLG1, DLX3, DNMT3B, DRD3, ENY2, ERCC4, ERRFI1, EXOC5, FADD, FHIT, FXN, GBP5, GNA12, GNAI2, GPX1, GRIN2C, GTF2H3, HIF1A, HNF1A, ICAM2, IL17D, ITCH, JDP2, KCNH6, KCNK10, KCNK6, KDM3A, KIF17, KIF3B, KIT, LPAR1, MAPKAPK2, MAPT, MELK, NCF4, NEDD9, NEK2, NKX3-1, NTRK3, NTSR1, OPRM1, OTOGL, P2RX7, PARK7, PARP1, PCCB, PDCL3, PDPK1, PER1, PFKFB2, PFN2, PLRG1, PON2, POU4F1, PPP1R12A, PRCP, PRDX6, PRKAA1, PRKCD, PRKN, PSMD4, PTH, PTPN22, RAB11A, RAB7A, RAD18, RAPGEF2, RAPGEF4, RASA1, RHOA, RIF1, RPS6KA5, SAG, SETD2, SETD6, SH3RF2, SIAH1, SLC24A2, SMAP2, SNCA, SUPT6H, TAF6L, TAS2R40, TESK1, TFAP2A, TGFB2, THRA, TIRAP, TRAF3, TRIM28, TRPC6, TRPM3, TUBB4A, UBB
